Source: Rummagene, which extracts columns of genes from supplementary tables. Genes are given as human symbols even where the study used another organism, and not in the table's order.

Genes (596): HBZ, FAM20B, LSAMP, DSCAM, ST3GAL6, ALOX15B, PLEKHA7, SEMA6A, GFRA2, DKK1, SCG3, MFAP2, LGALS4, TNFRSF19, FLRT3, SYT11, PCSK1, GPX7, LILRB5, GXYLT1, DPP7, APMAP, RGMA, DSG2, SNCA, OSMR, RELT, RNASE6, LRIG3, NDNF, PLA2R1, CSGALNACT2, GSTT2B, TNFAIP6, TMEM190, RIGI, FHIT, SERPING1, TAC1, ENPP5, TFF1, SIGLEC9, QPCTL, TIRAP, GFRA1, SLAMF6, RBP4, GNMT, XXYLT1, ICAM1, CA6, DNAJA4, SULT2A1, PRSS22, PSG5, PDGFD, TNFRSF1B, GALP, MIA, TEPSIN, RSPO3, RMDN1, CLN5, KYNU, HYAL1, ERLEC1, ERBB3, MFAP4, PENK, H6PD, CHST9, GNLY, KDR, ISLR2, LHB, ARFIP1, MTHFS, OLA1, SIGLEC7, BOC, PLXNC1, PTN, ACP5, IL15RA, CCL5, BPIFB1, SPATA20, NAGPA, CBR1, C1QTNF5, BCAN, DCBLD2, GLCE, CST6, SIGLEC14, IGFLR1, CRISPLD2, TNR, IL17RD, LMAN2L, B3GNT2, FSTL1, ENPP7, LGALS9, S100A6, ERAP2, AKR1C1, FUT3, IGF2R, DNAJB11, TMEM132A, CTSH, LILRB1, GSTA1, SPINK2, HDHD2, EMILIN3, KLK14, HJV, SEMA3E, F10, CHIT1, PLCG1, ITIH5, PLAU, CRISP2, GNPTG, CAT, KLK11, ICAM5, SIRPA, CD300A, RARRES1, QSOX1, CCL23, TCN1, FJX1, NUDT9, ALDH3A1, NQO1, NTNG1, ARSB, EPHA2, CXCL10, ASPN, CNTN2, PSG4, MANSC4, IL16, IGDCC4, PRXL2A, TXNDC5, ADAM23, UGT1A6, IFNAR1, KLK7, POFUT1, PEAR1, THSD1, IDUA, ACYP2, CHRDL2, PTPRU, ESD, FRZB, CLIC5, FAS, MAPK13, CREG1, RNASE1, GP1BA, RTN4R, CCL16, IL11RA, FCN1, CFHR5, CPA4, PRDX1, ABO, FAH, CPZ, CTSB, MICB, TMEM132D, PTGR1, WFIKKN1, NDST1, FLRT2, PLG, CXCL5, SEMA7A, DPT, GLRX2, NRP1, NOG, CD209, CBLN4, CLMP, PCOLCE, GPNMB, CD55, NEO1, MANBA, NID1, SLAMF7, LY9, BIN1, TGFBI, APOF, VEGFC, VSIR, CPNE1, SPON1, NRP2, PIANP, FUT8, RRM2B, POGLUT3, STC1, ENTPD1, CXCL1, SMOC1, SERPINE2, FKBP7, XCL1, NCAM2, REG4, SOD3, LYZ, MXRA7, FCN2, NELL1, VIT, CAPN2, FCGR3B, DNAJC30, ROR2, PGLYRP1, NTN4, TIMP4, CDH5, GSTP1, SEMA3G, KYAT3, GUCA2B, ISG15, SERPINF1, IL36R, COCH, HGF, FGFR3, AMY1A, ADAMTS5, SPINT3, MAN1A2, CNTFR, TIE1, ESAM, AGRP, FAM3D, IFI16, TPST2, FAM177A1, CDON, OAS1, LCT, PSG9, TPSAB1, FSTL4, S100A12, SIRPG, GPC1, TMEM132C, RFESD, SEMA5A, FUT5, CA10, IL18R1, WFIKKN2, IL12B, IGFBP3, DKK3, CNTN5, SIRPB1, CCL3, B4GALT1, FLT4, ENTPD5, MYORG, CBR3, LEPR, CLEC12A, PRTN3, MLN, C1QTNF3, TLR4, DLK1, HINT1, SPARCL1, MINPP1, ATP1B2, GDF15, APOE, SEMA3C, CCL25, TAPBPL, GRN, GALNT16, ITIH1, CX3CL1, SERPINA10, ACP1, OAF, ST3GAL1, C1QC, CCN3, CROT, AZGP1, AKR1B1, SLITRK3, CCL8, MFGE8, CCDC126, TAFA5, GZMM, IL7R, PPT1, IL27, PIGR, CCL15, CD109, IL5RA, CRIPTO, MSMB, LILRA4, ERO1B, FCER2, SPINT1, PCBD1, MMP9, LILRA5, CRHBP, CHL1, SECTM1, CLEC11A, BPNT2, CCL7, LRRC15, PDCD5, COL6A1, FAM171B, SELP, ADAMTS13, CTSZ, CRP, ART4, HP, SCARA5, TEK, SPOCK2, TNC, IL27RA, CNTN4, PATE4, POFUT3, AKR1A1, APLP2, GZMK, MET, PF4V1, ARL3, JAML, ADA2, SFRP1, CFH, FCRL4, LIPN, COLEC10, ASIP, GSTO1, TREM1, SEMA4D, FGF7, SERPINA12, SAA1, CXCL11, CTSS, PPIE, IL6R, CEMIP2, CBLN1, GHR, STX7, CPXM1, B3GLCT, C4A, CD48, MMP10, CST7, MPO, BST1, RIDA, NAGK, CTSV, PLAUR, RNASE2, CCL14, IGFBP7, LRPAP1, TNFRSF6B, MMP12, IL1RN, CD274, MCL1, THBS2, DLL1, ROR1, GFRAL, SMPDL3A, SCARF2, NT5C, NID2, LMNB1, IGLL1, COLEC11, NCAM1, CD59, IL17RA, EPHB2, SWAP70, EPHA1, QSOX2, CNTNAP2, ICOSLG, PDCD1LG2, FCRL1, QDPR, MATN2, GP5, COL11A2, CCN4, IDO1, FAM3B, BPI, QPCT, SPOCK3, PCSK7, CDNF, B4GALT6, PCOLCE2, MAPK3, CPB1, TPST1, MRC2, SVEP1, PRCP, CD200R1, RNASE4, FABP1, B3GAT3, CFI, CTRB1, PDGFRB, NCR3, IL23R, CHI3L1, CTSF, IL17RB, EGF, RET, IL33R, FCRL6, BAG3, IL12RB2, KLK8, ENDOU, LPO, CA1, FAP, NUDT12, RSPO4, S100A4, IL1RAP, LAMC2, KLK12, NEGR1, SPINT2, HPGDS, DEFB1, TNXB, TAPBP, NFASC, FCGR2A, NME2, COL15A1, PDIA5, PLXNA1, SMAP1, FAM20A, HAVCR1, HS6ST1, CCNH, LGALS2, POMGNT2, FAM151A, NPPB, PSAPL1, RETN, UNC5C, SPINK6, TREML2, CRELD1, ASAH2, DSC2, MYBPC1, CXCL16, PLXNB2, PSG3, CACNA2D3, MTRF1L, SAT2, POSTN, HSP90B1, IL22RA2, MGAT2, APOM, OBP2B, CCL17, CPM, PAM, VEGFA, PI3, CREB3L4, LTF, SERPINF2, FCRL3, CCL3L1, EDAR, ART3, MGAT4B, RGMB, APCS, MANEA, SERPINA4, GPC5, PGM1, COLEC12, CFB, TNFSF12, AHSG, UROS, PTGDS, MBL2, MAN2B2, GRAMD1C, HAVCR2, NCR1, UCMA, CA3, MATN4, IL6ST, NTN1, CD33, GZMB, SELL, NPTX1, PTHLH, ADGRF5, NQO2, B3GNT8, GGH, GSTM1, ERAP1, ESM1, ASPH, GNRH2, CKM, PTGFRN, PPIL1, B4GALT2, BCAM, NAAA, NMRAL1, NPW, ALCAM, CD177, PMEL, FCGR2B, COL18A1, PLA2G2A, VWC2, MANSC1, AGER, CCL22, CLPS, POGLUT1
Column: mmc13.xlsx-Sheet1-Data_S12_Detailed_data_on_cis-pQTL_from_the_INTERVAL_database_related_to_STAR_Methods

Genes (597): GGH, POSTN, CD209, B3GNT2, ADA2, CEMIP2, IL18R1, STX7, EGF, COLEC10, TIRAP, MANEA, KLK8, CREB3L4, IL6R, CFI, RIDA, UROS, CA10, TNR, MAPK13, CPB1, IDO1, AKR1C1, AKR1B1, IL1RAP, SYT11, CLEC11A, PTHLH, MANBA, MICB, HINT1, THBS2, TMEM132A, GPC5, APOF, FCRL1, SERPING1, CHST9, NEGR1, IL11RA, NQO2, ARL3, OBP2B, MLN, KLK12, LIPN, NID2, IL27RA, C1QTNF5, FAP, RNASE2, TPSAB1, FCRL3, MRC2, FSTL4, PPIE, CX3CL1, PMEL, LGALS2, GNMT, FAM3D, LRRC15, FAM3B, FCGR2A, SEMA4D, FCRL4, VIT, AKR1A1, PRDX1, EMILIN3, FCRL6, OAF, CLMP, BIN1, PEAR1, SEMA5A, NTN1, ROR1, CTSF, ARSB, VEGFA, ACP5, GRAMD1C, PF4V1, FSTL1, QPCT, FCER2, BPIFB1, COL11A2, DSC2, TCN1, GNLY, NQO1, BCAN, MMP9, CPA4, MCL1, MGAT4B, EPHA1, GPX7, ENTPD1, PTPRU, CRISPLD2, BOC, TNFAIP6, IL36R, NUDT12, ART4, SMPDL3A, ICOSLG, FCN1, GSTT2B, XCL1, PRTN3, FGFR3, OAS1, GHR, ISLR2, CCL3L3, ART3, SMAP1, PLXNB2, HDHD2, CD55, COLEC12, GPNMB, SEMA3E, TXNDC5, CDH5, CD109, NFASC, TNFRSF1B, GNPTG, TNFRSF19, SECTM1, GSTP1, PIGR, PLXNA1, PDCD1LG2, TAFA5, CCNH, NDNF, FAS, TNXB, F10, HS6ST1, RGMA, MANSC4, HJV, ERO1B, LCT, GALP, CPM, CBLN4, CCL8, MYORG, IFNAR1, NCAM2, SERPINF2, ENTPD5, AGRP, SIGLEC14, DNAJA4, MTRF1L, LILRB5, ASAH2, IGF2R, MIA, SEMA7A, IGDCC4, POGLUT3, PDCD5, PLA2G2A, IL15RA, SULT2A1, CPZ, SPINK6, CLPS, KLK7, AMY1A, CNTN4, B3GLCT, SWAP70, APOE, SPINT1, MAPK3, CCN3, MMP10, AGER, ALCAM, SERPINA4, ST3GAL1, CLEC12A, S100A4, PLAUR, PATE4, LILRA5, FCGR2B, CCDC126, CTSZ, VEGFC, LEPR, STC1, SIRPG, CHI3L1, CA6, IGFLR1, B4GALT1, REG4, NTN4, SPINT3, COLEC11, CRP, CSGALNACT2, CNTFR, RTN4R, CNTN5, RGMB, ESM1, PSAPL1, RARRES1, NAGK, COL18A1, NEO1, MPO, PTN, DSG2, C1QTNF3, CFHR5, NDST1, CXCL16, CHL1, CCL25, MAN2B2, CDON, TFF1, IL33R, PAM, PSG5, PCOLCE, RIGI, MATN2, APOM, SCARF2, IL22RA2, MMP12, PLAU, PDGFD, PDGFRB, DSCAM, LMNB1, MFGE8, ITIH5, RET, CROT, SLITRK3, CCL22, GZMK, CST6, FLRT3, SELL, KYNU, NME2, CAPN2, TPST2, CXCL11, FAM20A, VSIR, UNC5C, NOG, COL6A1, DNAJB11, TNFRSF6B, PCSK1, SPOCK3, CTSV, ESD, BST1, PGLYRP1, AZGP1, FCN2, SVEP1, RETN, NAAA, ERAP1, DNAJC30, GFRA2, QSOX1, ST3GAL6, ENPP5, KDR, CA3, IGLL1, LAMC2, PRCP, CA1, POFUT1, S100A6, CCN4, SPON1, QSOX2, IL17RB, MINPP1, CD274, DPT, FGF7, MANSC1, CRIPTO, ADAM23, SEMA3G, SIRPB1, CCL15, ESAM, GZMM, SOD3, ATP1B2, TMEM132C, RRM2B, TAPBP, C1QC, PI3, BPI, LSAMP, FAM151A, TEPSIN, TLR4, CLN5, CXCL5, CXCL10, ALDH3A1, GSTM1, CREG1, CAT, SMOC1, MFAP4, SPARCL1, RNASE4, LGALS4, MATN4, IL6ST, ITIH1, LILRB1, IL12B, GSTO1, CNTNAP2, SCARA5, SERPINE2, GFRAL, SERPINF1, CRHBP, SPATA20, TPST1, PLG, THSD1, CRISP2, MTHFS, CBR3, IGFBP7, TREM1, MXRA7, PGM1, CD177, LRIG3, FRZB, SELP, NT5C, PLEKHA7, ERAP2, UCMA, LPO, RNASE6, RSPO4, CTSB, GXYLT1, GLCE, LGALS9, GZMB, HYAL1, GNRH2, FKBP7, TNFSF12, CCL5, PRXL2A, SIRPA, PSG4, JAML, CCL23, NTNG1, KYAT3, CCL16, PLA2R1, FJX1, SPINT2, NRP1, RSPO3, APMAP, SEMA3C, APCS, FHIT, BPNT2, IFI16, SAT2, PDIA5, IL1RN, ABO, FLT4, GPC1, EDAR, CD59, AHSG, IL17RD, SIGLEC9, TIE1, SFRP1, GFRA1, ADAMTS13, IL17RA, LILRA4, GLRX2, SERPINA12, QPCTL, NMRAL1, HGF, PRSS22, SLAMF7, MBL2, DUSP13B, ISG15, NAGPA, FCGR3B, SAA1, RBP4, WFIKKN1, IL23R, HPGDS, PLXNC1, HBZ, SNCA, CTSS, TREML2, OSMR, CD33, ASPN, ASIP, B4GALT2, ALOX15B, MFAP2, LYZ, PSG3, FUT5, DCBLD2, CD48, CKM, OLA1, TMEM132D, PPT1, PPIL1, ERBB3, ARFIP1, S100A12, BCAM, FUT8, PTGR1, DLK1, NPW, CHIT1, ROR2, CRELD1, FAM20B, CBLN1, SPINK2, GRN, RMDN1, SIGLEC7, MYBPC1, ENDOU, PIANP, CFH, POFUT3, CCL14, TEK, CPXM1, CTSH, NCR3, DPP7, FUT3, HAVCR2, RFESD, CD300A, IDUA, CLIC5, NPTX1, C4A, UGT1A6, GUCA2B, HSP90B1, PTGDS, ENPP7, FAM177A1, POGLUT1, PCBD1, ACP1, TAC1, SERPINA10, NUDT9, KLK14, IL5RA, KLK11, QDPR, FAM171B, FAH, ICAM1, PTGFRN, IL16, SPOCK2, CDNF, GDF15, CTRB1, GSTA1, TGFBI, NPPB, COCH, SLAMF6, ICAM5, CPNE1, NCR1, CACNA2D3, FABP1, NCAM1, DEFB1, COL15A1, TMEM190, LMAN2L, GP1BA, B4GALT6, IL12RB2, SCG3, MSMB, CNTN2, CCL7, RNASE1, CST7, ERLEC1, TNC, CXCL1, GP5, B3GAT3, CFB, GALNT16, CCL17, PENK, TIMP4, CHRDL2, HAVCR1, PCOLCE2, LRPAP1, MGAT2, LY9, ACYP2, ADAMTS5, SEMA6A, ADGRF5, POMGNT2, BAG3, CCL3, APLP2, DLL1, EPHA2, FLRT2, CD200R1, HP, NRP2, MAN1A2, CBR1, TAPBPL, LTF, IL7R, PLCG1, VWC2, NID1, EPHB2, XXYLT1, DKK3, WFIKKN2, PSG9, RELT, DKK1, NELL1, H6PD, IL27, IGFBP3, ASPH, B3GNT8, LHB, MET, PCSK7
Column: mmc13.xlsx-Sheet1-Unnamed_2

Paper: PMC11214373 (part 5 of 5)
